Source: Rummagene, which extracts columns of genes from supplementary tables. Genes are given as human symbols even where the study used another organism, and not in the table's order.

Genes (6): HDAC6, MYH9, RHOC, RIPOR1, RIPOR2, RIPOR3
Column: ijbsv18p0800.nxml--Protein
Caption: mRNA level is much higher in bone marrow neutrophils than in other cell types **1**  Interactors of RIPOR FamilyRIPOR1RIPOR2HDAC6, 14-3-3HDAC6, DysferlinHDAC6MYH9RHOCN-CAMRIPOR3

Paper: PMC8741841
